Source: Rummagene, which extracts columns of genes from supplementary tables. Genes are given as human symbols even where the study used another organism, and not in the table's order.

Genes (5): IL6, IL2, IL10, FOXP3, GAPDH
Column: ArchRheumatol-2023-38-642.nxml--Genes
Caption: Sequence of primers used in this studyFOXP3Forward primerReverse primerTGF-ßIL-6IL-10IL-2GAPDHFOXP3: Forkhead box P3; TGF-ß: Transforming growth factor beta; IL: Interleukin; GAPDH: Glyceraldehyde-3-ph osphate dehydrogenase.

Paper: PMC10728742
